Source: Rummagene, which extracts columns of genes from supplementary tables. Genes are given as human symbols even where the study used another organism, and not in the table's order.

Genes (16): CCL11 CCL17 CCL20 CCL22 CCL3 CXCL10 CXCL2 HPRT1 IL10 IL13 IL18 IL2 IL4 IL5 IL6 TSLP
Column: pone.0051262.s008.docx-0-Gene
Caption: and 4 months old WT and mutant mice using specific primers as indicated in **Table S1**  List of primers used for RT-qPCR.(DOCX)  Click here for additional data file

Paper: PMC3527437
